Gene lists read by software from the paper's tables and supplementary files (Rummagene). Names were converted to human gene symbols, whatever the organism studied; row order is not kept.

Genes (801): ETV5 SETD9 RHOQ PGAM1 SMC3 SEMA6D CBY2 FSCN2 PLPPR1 ARID1B DPY19L1 GPR37 GK5 TTC19 FDFT1 RPS7 ASCC1 PBX3 ERMN PSCA FABP9 NAAA EHD2 CRABP1 MT-CO3 HDAC9 IRF7 RALY EGFLAM CD109 STC1 RHPN2 ANK2 ID3 MTNR1B ASPA IFI6 TPI1 MRGBP MDGA2 MDK HOMER1 CRB2 NFKBIZ CHKA HAGH VAV2 PCDH15 PIK3R1 PICALM SRSF5 FLNB HSPA2 ARHGAP26 OASL AHCYL2 VGLL4 LMBR1 BBS9 RPL31 COL25A1 PTMA ASS1 DFFA USP54 RPLP0 GNAI1 SVBP KLHL29 SDC4 STAT1 PROS1 SREBF2 CPLX4 SOCS3 CTSZ SFRP1 MAN1C1 PFKP BHLHE40 GLRX RPS14 GPR37L1 SPHKAP LDLRAD3 PHACTR1 MIF TUBB4B ROR2 IGFBP7 NDRG1 JCAD RPL32 AIF1L MT-ND4 RPL37A CXCR4 GPX3 HIF1A SYNM PKLR TBX3 APP PARP9 ASNS RIMS2 JPH3 MOCS2 FSCN1 SAMHD1 DDR1 ZFP36L2 LRRC15 ZNF395 KSR1 HSPB9 KHDRBS2 MET GUCA1B POU2F1 KLF9 RPS12 ST8SIA1 TUBB2B RGN KCNH1 SELENOW SLC16A3 MGST1 H2AJ VMP1 INHBA ITGB8 MGAT3 TRAP1 SMIM29 CASZ1 RPL24 CRIP2 NFIX PKIA MAP2 ADARB2 IGF2 PTPMT1 NR2E3 SLC1A3 BTBD6 GRB14 VAX1 KIF20B TOMM7 TMEM116 ABLIM3 ERBB4 DIO2 MT4 VIPR1 EPRS1 LAMA1 SHD FHOD3 SOX9 TPRG1L SLIT2 PHLDA2 TRPM3 HSBP1L1 RPL7 HAGHL AMOT TUBB3 TMEM263 ADAMTS12 OCA2 PPP2R2C AUTS2 CADM2 DPYSL2 MTURN LRPPRC RPS29 SPOCK2 PPIF AKAP12 RPL5 CYP1B1 CAMK1D HHLA2 MTCL3 C1QB RHOA RACK1 HOOK1 RPS15 FRMPD4 SOX8 CHL1 HERC4 VPS26C GHR ROMO1 BAMBI SLC4A4 TSPAN6 CYP26C1 MYO3A DUSP16 ID4 ADGRB3 ACTN1 S1PR1 SEC62 C1QTNF4 MGLL MLPH DTNBP1 LDHB CAMTA1 EPB41L2 SIRT5 SYT1 SDC3 RPL17 HS3ST2 MBNL2 MXI1 GNG10 HLCS AKTIP RPS3A BCL6 DPP6 TUBA1C GBE1 OTOS SLC16A6 MYC RPL3 LRRFIP2 GOT2 SFXN1 PSMB1 TNS4 PRLH UNC5B PLEKHA2 AQP11 RWDD1 CRMP1 PPA1 GPR85 TRIM25 ASPH TSHZ3 SLCO1C1 TTC29 STMN1 MYOC KHDRBS3 ALDH1A1 IFI35 TNFRSF11B EPHB3 FABP7 GABRB3 SLC38A4 NR4A3 ZC2HC1A PNRC1 EFEMP1 JPH1 CTSV TET3 TAX1BP3 FRMPD2 RASL11A SYT10 TWF1 RGCC RPLP2 RBM3 SDC1 PCDH11X SLC38A2 RAB11FIP4 RPL30 IQGAP2 IQSEC1 NUS1 MYOM3 NQO1 RAD51B ETF1 SORCS1 NCAPD2 PRELID1 COL16A1 GNG4 MT-CO2 FAR2 RPS6KL1 CACNG3 TSC22D1 NDRG4 RPL9 PMEPA1 RPS28 LFNG ERGIC2 STAT2 PRSS56 PHLDA1 RPL29 ADORA1 CCND1 RPL6 TBCA KBTBD11 ID1 ADD3 MARCKSL1 NUAK2 BACE1 COPS9 MAPRE2 METRNL HCN1 HDAC1 ESYT1 CPAMD8 ZIC1 P4HA1 SLC12A4 CHEK1 PDE1B CNTNAP5 PCP4 FOS RAMAC CD74 LONP1 ALDH1A3 EML5 EFHD1 CHST2 PPARGC1A CADM1 ITGB4 CAB39L CEBPB MAGI2 CAMK2D MT-ATP6 MADD RXRA RPL26L1 PPIC RPL27A PDZRN3 MGAT5 MT-ND2 BNIP3L LHX9 MRAS CLSTN2 SLC38A1 RSU1 TENM4 TNC NDUFB6 PNPLA2 PMP22 RPS6 IGFBP3 FADS2 GDPD4 CACNA2D4 KDR NINJ1 PPIA CHUK DIP2A CISD3 SLC22A23 CA8 KIFBP BOLA3 HS6ST1 ELMO1 FSTL5 SLC16A1 CD164 C1QC PPP1CB BCAT1 OSBPL2 CASK LAMTOR2 MSN TWSG1 TBC1D14 SYT11 EVL CLU ZMIZ1 FN1 SHISA2 MED9 RPS8 LGR5 FILIP1 FUNDC2 FABP5 CRISPLD2 RPL8 CAST S100A4 PAQR9 UBE2B RARB COXFA4 TMEM63B ACBD7 PCLO F3 TST RGS6 ANGPT2 CYP26A1 DHRS3 GDF6 CEP85L ARRDC3 TPST1 C4A WNK2 PPFIBP1 SLC37A4 ENO1 SHB RPS15A GOLIM4 LTBP2 HRAS LRRTM3 NSMCE3 EEF1D TLR3 TTR TAP1 RPL15 PDLIM3 ZC3HAV1 MEIS2 CCDC152 CMPK2 DDIT4 NCKIPSD PFKFB3 NCBP2 CALM1 BBIP1 TRPM1 CLEC3A GDPD5 CKMT1B AMFR PSD HINT2 LONRF2 TRPS1 CFAP410 RPS2 OTOF ARHGAP18 GLI3 TET2 CDO1 NMRAL1 CLRN1 RILPL2 PSAP COL6A3 NFIC CCDC80 S100A11 CRIPT MT3 KCNT2 PTP4A1 RNF145 CAMK4 TSPAN13 PARP12 IFI27L2 COLEC12 RPL13 TAP2 ADGRV1 LURAP1L BIN1 EGLN3 PPDPF PADI3 SELENOK CCDC3 TKTL1 PTPRJ ADCY1 RPL23 DYNLRB2 PCOLCE2 TMEM59 NINJ2 PPM1H SH3BP4 PABPC1 PCDH9 YJEFN3 LRBA PRSS35 DIP2C TUBA1A ALDOC ESPN RPL11 EIF1 TLCD1 AFF2 ACTN2 WWC1 NLGN1 SOCS5 ARHGDIG MST1 ALPL CCSER1 DOC2B CTSB PTDSS2 DDHD2 MOV10 VWC2 WSB1 NPL TXN2 TPT1 RNF152 SLC25A21 ATP1A1 CBFB LGALSL TAFA5 KLHDC7A FADS6 SEPTIN5 MSRB3 RPL4 ASAP1 PLPP1 IFITM5 PHF14 MT-CO1 TGFB3 IL1RAPL1 TXN SMAD3 NHSL1 SYT12 AXL JAKMIP2 FGD4 MAB21L1 MAK SCD FUT9 NRCAM PSD2 RPS20 C17orf58 MT-ND5 LDAF1 SMAD6 WFIKKN2 RPS3 UBP1 BSG LRRC3B FAM181B NEDD8 USH1G FSTL4 NKD1 BRINP1 ENPP6 POU6F2 CUX2 CCDC50 MYL6 NMRK2 RPS26 RBMS3 SUN2 EIF5 MT-ND1 ANGPT4 FCER1G IMMP1L SFRP2 NRIP3 RPLP1 TTC7A ST8SIA2 RBFOX1 ZNF385B ELAPOR2 FTH1 ITGB1 RLBP1 RPL7A PLEKHB2 FAM20C C1R BCAR1 ADCY8 CAV1 MT-CYB SHROOM2 NR2F2 GABARAPL2 USP12 RPL12 NBL1 MTCL1 LRRN2 GFAP SVIP CRYBB2 IGFBP5 CISH PCP4L1 HSPA8 ITPRIP EGFR LOX RNF213 ARHGEF6 CA2 RPS23 NDUFS4 FJX1 AQP1 SLC13A5 CPLX2 EFNA5 BMPR1B HHIP MYO10 PKNOX2 RTN1 RPL10A SARM1 PPIB RPS16 ANKRD1 SERP1 RDH11 TMEM65 KALRN SPARCL1 EDN3 MT-ND6 ACAP3 MYO3B VSTM2L SPTAN1 SVIL SORBS1 NRK RHOB GSTM2 SEMA3G KCNC2 VIM PPP3CA MPC2 RPS11 BCO2 ACSBG1 SPARC RAB18 STK10 AFAP1L2 PEA15 NOL4 RPL23A NAALADL2 SLC4A7 NETO2 CENPX PREX2 ZNF804A LRRN1 TCF25 ITM2B GPX1 DRC8 TSPAN5 ESRRG KIAA0825 EDA BTG2 KLF6 ELF3 OPTC ANXA2 RNF208 WIF1 PRPSAP1 GDF3 CST3 HSP90AA1 MCUB PRDX1 UBA52 COQ8A IFIT5 MTSS2 RAB6A PLAAT1 PRKG1 AKIP1 WIPF3 CD99 LDHA NEK6 RPS4Y1 SCRG1 USH2A USP18 KCTD6 GPI CLMN FOSL2 FAM241A TAF10 SNCG SPON1 IMPG2 PALM YBX1 RPL34 FOXG1 ZFAND3 ENO2 GLUL BICD1 DST FGF18 CPXM2 STC2 LAMTOR5 DLGAP1 SERF2 MMD2 HMGN1 FAM13A TOX3 RPS27A ISYNA1 PIM3 CHRDL1 LRFN2 TBX5 PAK1 HMGCS1 RNF150 ADM2 SUMO2 PAM RPS17 EGR1 PHIP RUNX1 TMED10 RPL27 RYR2 RRH HNRNPA2B1 MAML2 RARS1 AP1S2 GPR146 AKAP9 NEDD9 RPL18A ZC3H7B SACS RPSA2 ABCA4
Column: develop-150-202070-TableS1.xlsx-file-Column1
Caption: Click here for additional data file

Genes (917): TCERG1L JAM3 SMIM3 MAB21L1 SLC4A7 CREM DRD1 RPL32 CHST12 RPL19 PTMA P3H1 PLXNB2 ANKRD39 PBXIP1 ANXA5 DLGAP1 MFGE8 CELF2 GPR75 GRIA3 WDR76 HIPK2 RAD18 GRID1 ABLIM1 CD59 CLASP2 E2F1 MAML3 DPYSL4 THSD7B NDUFA13 ABCD3 OXTR GNG11 SYT12 CREB3L1 SNCA HPGDS SFRP1 JCAD NDRG4 BASP1 HMGA2 AGO3 ABLIM3 KCNK15 ARIH1 SORBS2 SIPA1L2 SEC14L1 EPHA2 CDH8 POLA1 ALDH1A1 PDLIM3 AQP11 TUBB3 USP25 RPL37A PRIMA1 NDUFA1 TOMM20 MGAT5 NFIA SSX2IP ERC2 TNFRSF9 PSMD4 TUBB6 JUND SOCS5 ARC PRLR YTHDF2 PRKN NASP TUBA1A STOX2 MOSPD2 ATP10A UQCR10 HEPH CRYBB1 B3GLCT TLE1 TKTL1 BAZ1B TMCO1 TBX3 GABRG3 JARID2 CENPS RBMS3 IFITM5 TSPAN18 MT4 PHACTR1 NFIL3 DBI MYO6 EPS8 CLIC4 TMOD2 ARL4C SLC1A3 SYNPO2 GNAI3 BCL2L10 PHKA2 TOMM6 PDE6G WNT4 CHCHD7 GNAO1 ADSS1 KCND2 DACH2 GRB10 ABHD12 TYMS WBP1 ADCYAP1 SIX6 FOXP4 LIFR PXN SCD5 HIKESHI GLUL ALDOC IMP4 HIGD2A LLGL1 PODXL PATL2 TBL1X SLC23A2 EEF1A1 RDH10 ID4 FBXW11 DCLK1 UNC13C SEMA3C PHIP COLEC12 RAB6A CDH18 FNBP1L TVP23A PKLR PENK EXD3 ST6GALNAC4 RHOA TMEFF2 RARA MT-CYB RORB NEU4 PPP4R4 CALML4 DCX CACNA1E SYNE2 HIGD1C GDPD4 GRIK4 TMTC4 NDUFV3 ME1 CA8 UBE2G2 SERP1 PKDCC CDC42SE2 NR2F1 MAPKAPK3 HSP90AA1 MT-ND5 KCNMA1 BMPR2 NDUFB2 ADAMTS12 EZR PPP2R2C ADCY7 OAZ1 ESYT1 ACTG1 MPP1 ACOT11 ATP5MG MAML2 GRIK3 RTN1 SLC1A4 CADM1 MAPKAPK2 TPI1 TMEM131L CABP2 NPM1 STAC SNTB1 PARP1 PLP2 ZNF608 IVNS1ABP SCCPDH FADS2 ABCA5 NEO1 TMEM109 PKIA ZCCHC24 RPL30 MEIS2 PTPN2 GLO1 NRN1L PCYOX1 RPS4Y1 DUSP7 PAG1 KCTD8 MT-CO2 PRNP CTDSPL SRPK1 EIF5 TIMP2 DIP2C HOMER2 PTPDC1 PLXDC2 PTN CDCA7 ICA1 NFIC MYB UAP1 CMIP PCDH19 IGSF11 TXN CREG1 RIMS2 HAUS6 FERMT1 SVBP PLPP3 FAM43A GSTA3 GLI2 HEY1 PMP22 SOX10 ADAMTS1 PIGBOS1 FN1 SOSTDC1 CLCN5 PACRG APC MYO3B HSPA8 RRS1 FNTB ANXA2 ST3GAL1 BRCA1 WWOX NCALD NDUFAF8 YBX1 GPT2 FERMT2 COBL MYO10 SPPL2A SULF1 CNTNAP5 SH3RF2 SLC16A2 UBA52 TES APP HSBP1L1 PPP3CA ANKRD28 TBX5 RHBG POLE3 SULF2 ROMO1 UACA RPS11 RPL35A HMX1 DENND5A RPS3 FABP5 NLGN3 SNX17 SMOX KDM7A RPL4 ATRNL1 CRYAB PADI3 RHO MDK FAM181B MEGF10 PTS LRRFIP1 RASGEF1C DESI1 CLASP1 SOX5 MT-ATP6 MYO16 TAOK3 LRFN5 NCAPD2 ARID1B SUMO2 CDCP1 ZNF385D PCNA MCM6 YWHAZ SYP HMGA1 HRAS ARVCF SKP1 VSTM2B FAM107A DOCK3 NDUFS5 EPB41L5 SEPTIN11 TMED10 C2orf69 MTMR2 TSPAN7 DIAPH2 HPX RPL17 HOMER1 PPDPF ATAD3A PYGB ID2 LAMP2 SLC20A2 FLNB TSPAN6 UBB ISYNA1 PHLDA1 EIF5A2 CHD7 CALM1 KIF21A TLE3 CD99 VSNL1 SRSF5 JAKMIP1 VMP1 NDNF TPD52 SMIM29 HDLBP CRYGS PIGC TTR HSPB9 PLSCR1 ACOT9 RPL26L1 RORA CTSV SOX8 CARHSP1 COX7C RRM2 RFT1 C1QTNF4 HADHB MT-ND6 TNRC6B IMPG1 ZMIZ1 TOX BMAL2 DPY19L1 TMT1A TRIM2 SRGN KIAA1328 PROM1 RTN4 MED29 SORCS1 MYO3A DPYSL2 ROR2 LMCD1 PCBD1 CDH4 SPARC DUSP5 SOX9 CD82 RPL18A PLEKHA5 CNBP FMC1 TUBB4B GFRA4 GDF3 CISD2 CGN RNF130 RPS3A RSU1 HOMER3 CDC14A ATP1A1 RLBP1 MT-ND1 MRPS21 CCDC85C TRPM1 NRXN1 STMN1 FAM20C BGLAP ADGRA1 LYPD1 WIF1 SLCO1C1 ABCA1 RPL7A UCHL1 LYAR ATP8B4 RAPGEF2 LAPTM4A NPM3 FAM177A1 MYL6 LDHA CST3 ZNF367 GPM6B OAF SDC4 ACAP2 MPC1L COX14 FABP4 HTRA3 NCKAP5 SLC22A23 CDC50A PCYT2 OPTC SESN1 ID1 UNC5B UBE2G1 MCM4 CIB2 HSPA2 NR3C2 LRRC7 NUS1 TMEM158 CTNNAL1 IGFBP4 SLC27A1 CHN1 GTF2H5 TNFRSF21 MICAL2 SSBP2 DYNC1I1 EIF4A2 GPR68 EEF1A2 NEK6 DACH1 RGS7BP RAB7B RSPO3 CTNNA2 RPL22L1 MICALL2 GHR TNFRSF1A SEPTIN9 DAPK1 AUTS2 C3orf70 PHLDB2 GK2 SLC2A14 TMEM71 CORO7 ISOC1 ADGRL2 MMD2 RFFL DCAF6 ENPP6 SFPQ NARS1 EPHB1 ATP11B DLGAP4 LIN7C NPC2 NRXN3 ST8SIA6 TFPI2 TMSB4X MAT2B PTPRO FKBP6 TPM2 KCNK5 FOSL2 COL11A1 FKBP11 DUSP16 EFNB1 SPRY2 TEAD1 TMEM43 FOS SRPK2 SORBS1 C6orf58 P4HA3 KLHDC7A D2HGDH MICALL1 USH1C NLGN1 ANGPT4 MEIS1 NSG2 ARHGEF26 RGS3 PIP5K1B HAS2 NDFIP2 FABP9 PRDX1 PDGFRA ANXA6 CMTM7 MSI2 MPZL1 PGK2 TSPAN5 FAM53B DUSP1 HMGB1 SWAP70 XRCC5 TRIO HBEGF RPL29 METTL27 KLHL2 MCM5 MAPK4 MT-CO1 CLMN MLC1 NES MIF LFNG CLBA1 EGR3 ITPKA SYT11 PRPSAP1 DNAJA4 PIK3R2 COL5A1 C1GALT1C1 VIM PRELID1 DCTN2 MEMO1 VIT DOK5 NIM1K DUT TIPARP NCAM2 MARCKS B4GALNT4 GPR37L1 RUNX1 PLEKHG5 GRIK1 ATP5F1E ATF4 CDV3 ITGAV MCM3 DENND2D PDE3B CLN6 RPLP1 DMD CBX5 CXCR4 RPL8 RAD51 RPS12 NEB GBE1 MAP4K4 MYO9B RPL38 FKBP1A SH3BGRL ARHGAP39 RGL1 MT-ND2 POFUT3 FZD7 DDX19B CNTN1 MERTK FUT9 P4HB TBCA NAV3 DBNDD2 BTG2 HTATIP2 SOD1 CD74 SIPA1L1 TMEM171 RIPOR2 APLP2 GPX3 TGIF1 GAREM2 NTM SCG3 USP12 CCDC6 MCM2 MRAS ETV1 CACNG4 ID3 NHS PCDH9 ADAMTS3 RAB9A PPME1 GPX1 NPTX2 PYCR1 PPL USH2A BCOR RBM3 ADAMTS18 POU6F2 TANC1 CCND1 TXNRD1 TNS4 TMEM65 EPHB6 SOX6 RRH NMU PHLDA2 SGCB CDK2 SOCS3 PCDHGC3 LRRTM1 NLGN4Y OPCML LHFPL1 CD81 HES1 BMP4 GPHN MTPN ABR PAIP2B TSHZ1 FGFR1 GJA1 ECH1 GSTM2 RPSA2 NREP RPL3 S100A11 CHST8 DYNLT5 WNT6 ARHGAP28 ATP5ME CCDC3 POLR2F ZNRF1 MSX1 PEA15 TEAD4 ETV5 DPF3 TRDMT1 WLS SORCS2 PPIB PTPRG ALAD PFDN4 AP2A2 PDK3 CENPH RHOB NKAIN4 DOK4 CBR3 H3-3B FGFRL1 SLC39A8 PLEKHB2 PLCE1 CHIC2 SORL1 CKS1B SLC35B1 CLDN19 PALM MMD SLC25A22 MYPN FSTL5 MEF2A NEMF NECTIN1 VAMP2 DOK6 LGR4 HDAC4 TMSB15B PCLO POSTN ANOS1 SLC2A1 TTC27 CHL1 ENHO UPRT CDH20 PITPNA AKT3 HEPACAM RACK1 NR2E1 CYP24A1 CDK14 PABPC1 CKAP5 SGMS1 SEMA6A COPS7B TJP2 FST KIAA1671 PLEKHB1 RPL23A DNAJC9 BRINP3 PFDN1 KPNB1 CAB39L CYP1B1 CALCR CTSK MAPRE2 WWTR1 RSPO4 SCRG1 ANXA1 RPS13 POU2F1 OCA2 CRYBB2 PHLPP1 CENPK PAK1 S1PR1 IFIT5 ADGRB3 SLITRK2 ARPC1B ABI2 ASPH GPC6 FARP1 DNM3 FSTL4 GADD45A TBC1D8B MOB1B PALS1 RAB20 NR4A3 LRRC75B GLIS1 ARHGEF28 NCS1 SOX4 CA2 EFNB2 CSPG5 TCF7L2 RRM1 TPM3 AHDC1 RRAGD SAT1 CCND2 MT-ND4 KLF6 FTH1 RILPL1 OXSR1 VPS26B GALNT2 MED28 TTYH3 CD151 CD44 DCLK2 SERF2 INHBA GLDC FSCN1 GALNT18 HIF1A LRRC15 LMBR1 PLXNB3 TRPM2 PTDSS2 ALDH4A1 FRMD4B SLC26A5 OSMR TENM3 AGAP1 TK1 BCKDHB CKB SPOCK3 IQSEC1 AQP4 UCK2 SMYD2 ENO1 LNX1 TCP11L1 PLIN4 GLRX DISP3 FZD5 NBEA NPAS3 RBP3 SLC7A5 PDE4D AKR1B10 HBA1 AQP1 SORT1 PCP4 TUBB2B IRF1 LIMS1 GLIS3 FGF1 MTSS2 CAV1 TSPEAR SCN9A ADAMTS19 ELOVL2 INPP4B COLGALT2 NEDD8 FOXP2 SPTSSA
Column: develop-150-202070-TableS2.xlsx-file-Column1
Caption: Click here for additional data file

Genes (2403): BLOC1S5 RIOX1 CDK5RAP3 FANCD2 INCENP CTPS2 APPL1 LDLRAD4 CFD TAX1BP1 MLPH FANCI CDK2AP2 ITGA3 EIF3J SLCO1B3 CDC25A ODF2 RAB8A ARF6 GSTM2 NKAIN3 PIP4K2A ATP6V1A ARF1 ACP1 NCS1 CLMN TIAM2 LUZP2 ACTR3 HTRA2 ALDH5A1 NFIC MTDH CPLX3 TOX3 MGST1 BTBD7 ANP32B COL4A2 EME1 SYNPR ITSN1 DACH1 CAPRIN2 STX2 SFXN1 KLHDC2 HAS2 MRPL58 HAPLN3 RXRG SSBP2 CREBL2 SERPINB10 AQR CLRN1 RTN1 RSRP1 PSMA3 MTSS2 KDSR ANAPC4 UROD RAD51D RB1 RCBTB1 NME5 HMGA1 FGD4 SORL1 PDCD11 CROT FUBP1 IGFBP5 IFRD1 CYB5R3 VSTM4 UBE2E2 MAFF OTUB1 ANLN IPO11 ABCB11 TULP3 GNPTG IQGAP1 CPEB4 ZYX HAUS3 PRELID3B CTSK OXR1 ST3GAL2 GOLM1 ALDH1L2 THOC7 ARPC4 SLC38A4 MCPH1 ZBTB38 NUP85 TMEM35A KMT2E MRPL3 CEP192 ZMYND11 ADGRG1 RCHY1 SMIM18 FIGNL1 CINP OGDH COMMD9 RPS12 ESCO2 TPRKB SLC25A12 EIF4A3 CGAS CNN3 ECT2 AKR7L ST8SIA6 HADH SFPQ ZMAT5 VPS26B FBXO45 SORD SNTN TNFAIP1 ZBTB18 ANXA7 GJC1 SHISA2 EGF CA2 SLC30A4 SSB PSAP GPATCH4 AGRN OTOS FAM184A MAGI3 EHBP1 ETFA SMC2 FILIP1 HSP90B1 GPN2 POLR2K NDUFA1 BZW1 CENPE ILKAP VGLL4 NCBP2 CBFB ZFAND5 KDM5B HMGB3 RAD54B MOCS2 XPR1 RPA1 YWHAE EIF4G2 SEC14L1 TCF7L2 GFRA2 FRZB ATAD3A ACYP1 PDHA1 EZH2 TFB2M NSMCE3 GUCY1A1 IVNS1ABP NCAPH2 DARS1 NR3C1 COXFA4 TMEM267 COPS3 RXYLT1 DHRS7 DAB2IP AMOT U2AF2 DSCC1 UBR7 PTRHD1 POLR2L RCL1 SUCLG2 P4HA3 CDH13 YWHAQ CMPK1 MALSU1 TXNDC5 NANS VIT SNF8 AATF TMEM184B SCN8A POLR2I EIF3A FADS2 PDGFRA CRIPT POLA1 TBL1XR1 CRELD2 F2RL2 CISH GCSH SLC6A15 CEMIP WRAP73 DHODH MCM5 ODC1 STAT3 EIF4G3 ALCAM DTL EIF1AY BID DNAJC10 GALNT1 TBK1 LASP1 TBCA MICOS13 MYL9 ANK3 EMC1 HTRA3 WEE1 BUB3 DYNLL2 TANC1 SNRPF PCDH10 EVL ELMO2 ETFRF1 DACH2 MLC1 BUB1 UFM1 HSD17B10 YARS1 AKAP9 D2HGDH UBQLN4 MAST4 CNOT9 RUFY1 PDC TMEFF2 CDC42 METTL3 CARHSP1 SASS6 PHYHIPL RFC5 CPE CAB39L CADM2 IRAK2 AQP11 CACNG3 RRP12 VAT1L ACBD7 PSAT1 PPIA TUBG1 PDLIM5 TMEM70 PDIA4 SMIM20 SLC16A2 CPAP TXNRD3 CDC20 FARP1 PUM3 ADI1 P3H4 CERS1 TMEM38A KLHDC4 FAIM2 TSTD3P LMO4 KIFBP CTNNA1 CRYM IGFBP3 RRAGD SPARC MRPL43 DNAJA2 PMPCB PLEKHG1 MELK USH1C SSBP4 GET4 MGME1 CUX2 CLCN5 EEF1D CHN1 MRPL9 ABCA1 CLIP2 ST13 IDH2 PARK7 BUD23 COPB1 TRIM25 TRIM59 DNAJA1 CDC14A COL4A1 KCTD6 SHISA4 FAM135A CCDC61 MAD2L1 EIF5A2 PNISR ZP2 JAGN1 H2AX PTPDC1 CDH10 ELOVL5 PCNA SRGAP3 COQ8B EZR RPS10 PSMB6 ATP6V1D HTRA1 SMARCE1 TUBA3E CSNK2A2 NCDN LYPD1 MAFK SEC61G GCNT1 SRSF7 PHPT1 SLC12A4 SPEN VPS26A PPAT CSNK1E HADHB MIX23 NCAPD3 TMEM33 ATG4B UNC5B PCSK2 REV1 SRPK1 CFDP1 APEH SUV39H1 SLC16A6 MAP3K7 CHRND CALB2 TCTN2 EDA2R RBBP4 BCAT1 NIPSNAP2 MRPL40 MED28 GPM6A MGST3 SRXN1 HYCC1 PLCL1 ANTKMT CLVS1 PTPN2 CCDC50 CEP55 STXBP4 RAD18 DAB1 FBXL5 IFIH1 BICC1 SRI GMNN CSNK2A1 THOP1 NRIP3 CLN6 HIBCH SDR16C5 ARIH1 EXOSC3 PRKCSH MAGI1 LRRC20 SCN9A THY1 RBM19 MTFR2 JAK2 PSMC3IP CMC2 AFDN EGR1 FTH1 RNFT1 TAOK3 HNRNPA2B1 WDR3 HYLS1 OAF MCFD2 ZEB1 PDCD6 RPLP2 SH3BP4 SYNCRIP NCALD GFAP STIP1 NUF2 EDNRB RHOBTB3 CCDC85C SPDL1 SYNE2 VPS13D OGFOD1 RERE SCAF11 HLCS C15orf61 ARHGEF39 RLF RYR2 LEPROT CCDC90B ZDHHC6 MAB21L1 CLSPN RGL1 FLVCR2 NOLC1 TPM3 MYL12A YWHAH SEC31A RETREG1 PER2 NNT ANKRD44 CYCS NAP1L4 TMEM65 PUS7 NMU PLS3 HS6ST1 ZFAND2A NOP56 EHD3 ADAMTS3 MESD SCD RAN SNRPA1 CENPT SUCLG1 METRNL NR2F2 TFDP2 CENPF MCMBP CENPW NFU1 SERINC3 CLDND1 SPHKAP LRRCC1 NUMA1 NFIX CHCHD4 NINJ2 MRPL12 GLI2 TSPAN13 JAKMIP1 FH EIF4G1 TMTC2 PIN4 BASP1 ZW10 OSBPL2 ITGA1 RPL35A NOTCH1 PACSIN2 MRPS18C ACTL6A LMAN2 CDK2 SFR1 NDUFA8 CA8 ALDH1A1 TPX2 HM13 MIF DUT MBNL2 NEGR1 RELL1 AKTIP CIP2A WAS POSTN GTSE1 DOCK1 NDC80 PRSS23 RAC1 MRPL35 RGS7 MYO6 LTBP1 GPC4 H3-3B NRXN1 CPAMD8 ETAA1 MYO3B MTMR2 WDR74 GTF2F2 MRPS28 HBEGF GPAM ITM2B TSPAN6 TMSB4X JCAD GOLGA4 TRAPPC11 KRT222 PSMD7 RPS15A KNSTRN SYNGR1 CNPY3 RGS7BP ATP5F1B ACTR6 PALM GNAI1 PPM1G NOD1 ELOVL1 RRM1 RSU1 TNFAIP2 FAHD2A HNRNPH3 LTF CREBBP ARHGEF9 VKORC1L1 MRNIP ASH1L OLFM1 IFNGR2 ACOT8 NIBAN1 KIF5C TLE1 RARB DDX11 HMGN4 MRPL16 MEOX1 ZFAND3 SLC26A5 SNRPD2 MSH2 MRPS9 GSN DNAJA4 NFE2L2 BNIP3 UBC F2RL1 ARPC1A MRPS12 ARG2 PKM LRRC7 CHD7 TMEM59 HSDL1 PDCD2 CDK1 MYLIP MED10 NUBPL ACTR1A CRY1 KDM3A ACSBG1 APMAP LAP3 WDR77 EPB41L5 CALR MAGI2 TADA3 ILK NDC1 PACRG NELFB MRPL17 KIF14 NRBP2 PMEPA1 RRS1 DRC8 CDC37L1 APLP2 CCT4 ZC3H15 SPOCK3 KIAA0753 ANAPC5 CD44 LAS1L PIAS1 FAM13C CLASP2 EPS8 DCUN1D5 RPLP0 ARGLU1 KCNN1 STOM CDKN1B TENM1 VWC2 CEP135 FKBP3 PBXIP1 CDV3 S1PR1 ESF1 NDRG4 LDHA SAMM50 TTC27 FKBP1A SKI PPT1 LMNB1 SMARCA5 PANK1 IMPDH2 EIF2A AK1 ITGA2 INTS11 H2AZ2 BRCA2 ZNF292 FAM241A P4HA1 ITM2C PADI2 KHDRBS2 CBX3 SESN3 RPS26 UTP11 BORCS5 FTSJ3 NINJ1 AUP1 CCDC137 SYT6 C11orf52 RALY SPIRE1 IQGAP2 GNG2 NOP58 AGPAT5 PSME4 CAND1 TMEM240 AMER2 NFKBIB PRDX3 CENPA EED RGS10 ETF1 TBCCD1 SLCO1C1 TENT5A RASSF1 RPA4 SDC1 COPZ1 TM7SF2 ENHO POLR1D DYNC1I2 PROX1 ATAD5 RCN2 SDC4 PRRC2C NHP2 CHUK PSMD3 SNTB1 AOX1 ELF1 THNSL2 AURKA SGO1 GRPEL1 PIK3CD DGUOK ZHX1 DPYSL4 SNAI1 CHCHD3 FAM107B G6PC2 NREP MAPRE1 TES HP1BP3 LRRN4 MYG1 SLC5A6 SNX1 PLCE1 COQ9 CELF1 ATP5MF NPEPL1 HSPH1 MRPS26 LZTR1 COMMD4 KCND3 MTPAP HADHA WIF1 PPFIA2 FMC1 MTURN RO60 DBN1 PPID XRCC5 TMOD2 MT-CYB ACYP2 CDCA4 PPP2R2C ATP5MC1 SBDS RNF150 GCHFR TESC KIAA0232 FCF1 SNAP25 RARRES2 NCAPH POLK EPB41L1 BHLHE41 WNT6 TMEM123 NDUFA9 REEP2 LAMA5 TMEM263 PLPP3 UBE2C PON2 PPP1R14B MTA2 SNRPC FAP UQCC5 THYN1 HEXIM1 SAMD4A RPS16 DLGAP5 FAM32A FERMT1 PSMA1 STK10 CAPN11 SLC7A5 USP5 UCHL5 ZMYND19 MAPK6 PLEKHO1 DEPDC1B CYP4A22 RSL1D1 RHOT1 PFDN1 C1QBP DUSP16 FLNB ALG12 MIS18A NTMT1 TRIP13 RHOB TDP1 EIF3B URI1 SERINC5 COBLL1 RPL15 DDX54 GIT1 RABIF GTF3A BTG2 ADCYAP1 SDF2L1 PSMC2 PPIF SCRG1 DNA2 TTC9 ATP8A1 TRIAP1 CD99 HMBS COX5A PPA2 UCN FAM177A1 PTCHD1 RNASEH2A RPL35 GRSF1 KRT20 RGS14 SDC3 CDH11 CSGALNACT2 SLC6A1 TMED7 SKIL IPO7 CHAF1B IRX5 RBBP8 CCND1 FOXM1 MANF CAPZA1 SYNM ARPC3 NSMCE2 TCP1 HAUS8 KCNIP4 TRPM1 DCXR LGMN STOML2 FBXO21 GPX4 NCK2 UGP2 RPS6KL1 CALM1 TUBA1A SIX6 BTNL2 LTBP2 CETN1 COL5A1 DKC1 NAP1L1 E2F1 VBP1 PITPNA CYP46A1 CANX EPN2 SNRPN MED9 LYPLA2 NONO ARHGAP19 NT5C2 PSMA5 MCTS1 TSPAN15 MRPL14 MIS18BP1 VIL1 TMPO CYB5R2 PRMT7 EI24 ABCE1 SSR1 LDHB SURF6 CLNS1A RPL21 COQ7 CFAP36 MSMO1 UQCRC2 CHAF1A ACAD9 CDH2 SNRPB2 FERRY3 WDR76 LYAR CABP1 AHSA1 HINT3 SYT10 GRIP1 ALDOC OPA1 LSM6 RPS24 CS PNRC1 ZDHHC9 DLD ELP1 POMP BRD7 SEM1 PRRG1 MRPL47 MICU1 SLC27A1 CHURC1 HIKESHI STXBP6 CCNG2 LFNG ETV6 TGM2 FARSB EIF5 RPS14 SLC44A3 FXYD6 BNIP3L TMEM87A MAP7 RAD51 MBNL1 IGSF11 KIAA1671 CDC42BPA TBL2 C6orf58 GADD45A MAFB SLC25A5 TOP2A KLHL9 PAX6 CPT1A OSTM1 CDKN3 GLIPR2 RFC4 RAB20 OLFML3 RASGEF1C IAH1 GOLIM4 ITFG1 PLAU SEC13 SVIP DYNLT1 NCAM2 MARCKS DDIT4 BPNT1 FGFR1 RPS21 SORBS2 HEPACAM RPS11 PLEKHG5 KIAA0513 TUBB2B LURAP1L MASTL GABRB2 SLC11A2 ELOF1 CRYBB1 SLC24A3 RPL23 HPGDS DYNLT3 VIP CCT5 FDFT1 CTPS1 CEP68 RAB15 METTL21A IL13RA2 CCN2 IPO9 PDLIM4 SSR3 CAP2 COPS7B APOO RPS25 SPCS3 DBNDD1 RPAP3 RHOQ NUDT1 RBM17 PAPSS2 ESPL1 RIPOR2 RPS17 CDKN1A SIPA1L2 EFHD1 SLC20A2 MRPL18 DHFR MLEC YPEL2 SYNJ2BP FAM234B SC5D RGS16 LGR4 PRKAG2 PCBD1 SETBP1 ADSL MYO9B SNRNP40 AIFM1 ANXA11 DEPDC7 SLC26A1 IARS1 FNDC4 RFC2 PREX2 PSMD14 AP1M1 DNAJC8 EMG1 CHGB SNX6 ARPC5 EPRS1 NAA50 ZNHIT6 NECTIN3 TAF1B NDE1 HAUS1 TUSC3 MSX1 DTYMK ARID4B TMTC3 TNFSF10 ZEB2 DSN1 MYC FERMT2 FSTL4 GAD1 PKP2 MDK BRIP1 CCDC86 SLC38A2 BRINP1 DDX3X ATP5ME PSMA2 AIMP1 AURKAIP1 SDHAF2 SMYD2 NIPA2 FOXG1 BCL2L10 DIPK1C IRF2 TM9SF3 MDH2 NCAPG2 SFRP1 IGFBP4 WDHD1 CDCA7L HYOU1 FKBP11 RFC3 HIRA NSG1 PRIMPOL PRRC1 MYH9 MGLL RPS19 USP43 EEF2 FGF1 CGNL1 CTSC ANOS1 DDX27 PSMA7 SCG5 BSG NEDD1 UCKL1 ALG8 DNAJC15 PIM3 PHF3 TACC3 DOCK3 CCNYL1 RPL23A SLC25A39 GKAP1 PPP1R9B RGS3 NRBP1 DYNLL1 ZNF367 LSP1 NDUFAF4 PCLO DNER GEMIN5 FEZ1 NDUFAF8 DENND2A TERF1 MRPL48 AHCYL2 CCDC59 TMEM258 SGTB PPA1 EIF2B2 RALBP1 CDK14 CDCA3 MFSD11 MTHFD1 NUCLEOLIN CLTA GMPPB RPL10A YWHAB NEU4 GNG4 UQCRB TENM2 ZNF385C HJURP TALDO1 SLC43A3 NAE1 QNG1 NT5DC2 VDAC2 TMEM158 NUDT21 PWP1 CSRP2 DIO2 NIFK CNTN1 RFC1 ZFYVE1 LRRFIP2 ITM2A HDLBP DGCR6 QKI RPL38 NTM RFTN2 RTN4 TPM4 MCM2 RNF145 NUP37 GABRG1 DIAPH3 MEGF10 LRRC4C SSRP1 DPYSL2 IP6K2 NECAB2 ACAT1 TIMM8A SERPINE2 ASF1A CCNA2 STRN NPM3 SLC25A6 GNG5 HPDL NFIB H2AZ1 UBL3 HACD2 RGN KIF21A WNT5A TPK1 COMMD1 METTL24 PODXL PISD EFTUD2 SIVA1 PCMTD2 TRDMT1 ERP44 PPIL1 KIF15 PLK1 SYT12 RDH10 FGF13 ARRDC3 RSBN1L NBEAL2 ENPP6 CSE1L GPC1 CAST SLC1A4 RPL14 RBMS1 S100A4 PXMP4 LHFPL6 HLF VDAC1 KLHL14 RAB8B FGF12 MAP1S GRK3 HMCES ATP6V1E1 SMC4 CDC25B ELMOD3 ATAD2 GRHPR NUDC HES1 ANAPC13 RGR LGALS3 TFDP1 MPHOSPH10 CRNN RAI2 CDC42EP4 MRPL19 PPDPF SLC2A1 MREG VMP1 TEAD4 CHST12 MGAT3 BCHE UBAP2L ZNF622 ITGAV TVP23A PAK2 WASL LYRM4 RPL36 PLOD2 KIFAP3 MCRS1 USP1 LRP8 TXN CREBRF ATRNL1 IFT74 PFN2 PGM1 SOD3 MAPRE3 SPTSSA SYF2 HDAC4 SYNPO2 SKA2 GNAS CNP EIF2S2 ACTR2 RWDD1 NEMF CENPX COPS9 PKIB B3GALT2 RRP7A MAP2K5 PARD3B KDR FUS CDO1 SUMO3 ARHGAP15 NRSN1 GSTO1 SHTN1 PGD USP25 RPS28 PYGB PTCH1 TIMM13 NUTF2 PSIP1 OPA3 RWDD4 MT-CO1 MBD4 MTG2 HSD17B12 RAB18 PDK3 CTH TNIP1 SYT1 CLEC3A HSPD1 VTN ATG101 MYDGF CUEDC2 RTRAF MPP2 NCAPG UBB MOXD1 TMEM200A TGFB2 GTF2A2 NUP93 WNT4 BAZ2B COTL1 ANK2 ZNG1A EIF2S1 NECAB3 MRPS22 DLL1 INHBA MTCL2 CCNB2 MRPL10 TMEM128 AGMO ATP6V1G1 PSMA6 GFRA1 RPRM STOX2 KIF2C NDUFC2 MRPL1 CALCRL NPHP1 HMGCR PSMD2 SH3BGRL DNAJC19 SLC7A3 RPL37 VAMP4 CAVIN2 MYBL1 PROS1 DEPDC1 YTHDF2 HS2ST1 PFDN5 LGALSL AEBP1 EMP1 MLF1 CCT7 NT5DC1 PSMD1 HEATR5A INSIG2 GNG10 SPATA17 LYPD6B MRPS5 LAMC1 C4A TBL3 ANXA1 UQCRH ZNF644 MND1 ORC1 DDOST ARF4 RPL29 QPCTL CDC6 FARSA CTNS ACTB GRP HPF1 NSUN2 ADAMTS12 RABL3 BOC MORN4 HSPA5 RLBP1 ASAP2 WWC1 ITFG2 RILPL1 MRPL39 RPL27A SOX4 SLC35B1 ORC4 RGS6 TYW3 CDR2 PRIM2 CYRIB ANXA5 SERPINI1 GHR SEC62 PCMT1 MXD4 BRIX1 HELLS UPRT DFFA DOCK5 ID3 RPL9 RPL36AL UHRF1 SCD5 TRIM9 SALL4 CDC16 SYNE1 BTF3L4 DAP3 STK40 AGPAT4 FGF9 TMX4 BYSL MAML2 DDX18 NCOR2 SMIM19 FNDC1 CRISPLD2 CYP2D6 CAVIN1 MRPS27 PLEKHA2 PSMD10 NEFL GAP43 PHLDA2 TMEM41B TWF1 ITGB3BP RPLP1 MAP4 INAFM2 AGO3 PKN1 ACOT9 RALB INTS13 TMEM26 TFB1M YWHAZ ID4 FAM20C RAD54L2 MICOS10 HSD17B4 STT3A CCNI NEBL FANCL BMP4 MRPS14 UBA52 ANKRD11 SLC19A1 CDK10 CBX5 FSTL5 TRPC1 DNAAF10 CKS1B HMMR PRMT3 TYRO3 TOB2 NASP CENPM TIMM50 ATP6AP2 MXI1 OPN1LW UBE2E3 DIMT1 POP5 CNIH4 FUT9 SINHCAF DR1 GOT2 CXCR4 DRG2 DDX24 MAD1L1 ENY2 BIRC5 SNRPG HMGB1 ABI1 PHTF2 CBR4 HSCB SERP1 NAT10 STMN1 ANAPC1 NOP14 SUPT4H1 RAMAC BORCS6 NMI DPYSL3 EXOSC7 COMT RNASEH2B NUP35 AP3S1 SEC16A LRRFIP1 MTFR1 IMMT PTPN9 CDC45 DBNDD2 AKR1A1 REXO4 PDK4 PAM MRAS DLC1 ABRAXAS2 FYN COLGALT1 KPNA3 CARNMT1 ATP6AP1 BTG1 RUVBL2 COL2A1 GALNS SLC25A3 MRPL51 SEMA3D COX6C SLC25A4 SHROOM2 FOS FKBP2 PIGBOS1 SENP1 PCDH17 ZMPSTE24 F2R USP54 SLC41A2 PNPT1 LYPLAL1 TICRR PAICS DUSP1 ERH SPC25 PSMG2 C9orf85 ANKLE1 NDUFV3 ZNF536 PFKP TSPAN12 DCTD LMNB2 MAP3K3 LPAR1 SLC15A2 ACOT13 BMP2K RABGGTB MT-ND1 RPL8 FGFRL1 DCX ASPM ARL6IP5 ZFAND2B SORCS2 UCHL3 SEMA6A IGSF21 BORA IFT27 RANGAP1 RSL24D1 CENPN COL6A3 GPR37L1 MCM3 FASN PYM1 KLF10 MRPS18A RORA STAT1 TUBB4B CHST2 LRRTM3 SERTAD2 BNIP2 LSM4 PBK BGLAP WDR5 PPCS C3orf70 AGTRAP FN1 B2M MTPN RRP9 NR4A2 NKAIN4 PYCR1 CWC27 PEX10 ELK3 KCNA2 CRYGS OLA1 CCT6A RPL26L1 FNDC3B S100A10 TUBB LRRC3B PRICKLE2 RACK1 FAU RAX NUSAP1 FAM107A ADSS2 DNAJB6 GNAQ MAP1B RD3L NUDT16L1 FAAP24 SPART MYO1E DDRGK1 GNAI3 GPM6B CENPI KTN1 ESYT3 TWNK CTSA MAIP1 ERMN EFNB2 RBBP7 RUVBL1 ATIC PTN SNRPE COBL TMSB15B SLX9 SKA3 IFIT5 FLAD1 ACTA1 HAUS6 PSMB4 TSR3 FASTKD4 FGF10 SEC11C POLE DOCK4 REEP1 SMO LRRTM1 MYL6 CNTNAP1 STMP1 COPS5 TXLNA B4GALT3 BICD2 HSP90AA1 PLPBP PDE3A CREB3 SULT1B1 C1QTNF12 SPR ACO1 LARS1 DDX10 DAP LGALS1 ABHD8 CSPG5 PHB1 HK2 PDE1C PMP2 UBA2 BAMBI SEC11A PCSK1 EEF1A2 NAA15 ABHD17C CENPP SCAMP2 TXNRD1 ZFHX4 ADGRL2 RNF168 PAIP2B NSA2 PLEKHA3 CADM1 PLAAT1 PRSS56 DHX37 TEX10 SOCS3 STK26 ACADL CALML4 STON1 IRF6 BEND7 COX6A1 ERLIN2 JAK1 RPS27A FLT1 FAM171B CBR1 XPA RPL32 RNF13 MRPL24 KIF4A CAB39 RBP1 LAMTOR3 SASH1 JUN TMA16 RPS2 SWAP70 POC1B SRP72 TBL1X NBL1 CUBN FANCC SEC61B CCNF SMAP2 RPSA2 ATP1B3 SRM VEGFD ASPA ERC2 TCN2 PTTG2 HUNK OXNAD1 ACTN1 GLRX3 TNC ID2 HACD3 STX18 JPT1 TPD52 TKT HIF1A SAMHD1 MTSS1 TCF25 MRPL46 ITGB5 TCEA1 GOLT1B SOX9 LAMA1 DECR1 KAT6B MATN3 SLC6A6 RRP15 ASNS SEMA6D TCP11L1 GXYLT2 RASSF2 TPI1 CDC7 SLC38A3 BPGM GALE KIF18A GCNT2 LSM5 LYPLA1 MRPS33 CDC23 PFKFB3 RPL19 ABCD3 ABITRAM TMT1A GPR37 C22orf39 PKIA ID1 SKP2 UCK2 POLR3K B3GNT5 PTGES3L GPI ARHGAP11A WDR1 FER1L6 PRNP GTF2H3 POGLUT3 BUB1B YTHDC1 UQCRC1 MACF1 GALNT18 LRRC15 ATF4 SUGT1 RNGTT GCAT CTDSPL PEDS1 PDGFA FRMPD4 NMT1 SLC16A1 CRISPLD1 GJA1 CNKSR2 RRBP1 TRPV2 DYNC2LI1 PDCD5 VRK1 CTBP2 COLEC12 DERA PDIA6 TSPAN4 LLPH PTGES3 KPNA2 RPS13 CTNNAL1 EPHX4 SETD5 MMS22L CHST6 TPPP COL9A3 ANKRD1 RPL22L1 SOX21 DCUN1D4 PTPRN LYG2 LAMTOR2 ORC6 VSX2 MDN1 RPS15 ROMO1 EIF3K UBE2K MTMR10 SLC25A25 SERINC1 C1orf115 HSPB1 NR2C2AP IDH3A PAK1 NCKAP5 LRRC8C BCO2 FEN1 EPAS1 RNH1 NUCKS1 S100A6 RPL13 SREK1IP1 LIPA BLCAP CD151 P4HB PDIA5 FOXO3 NIP7 UBQLN1 YJU2 ARPC1B HDAC2 CRYZL1 KMT5B CLTCL1 MCUB CDH20 CENPH IL1RAP TTC4 ALDH3A2 EIF2B1 TLN1 NBN NKAIN2 SKP1 SLK ARHGDIA POGLUT1 CASP8 CDCP1 GABARAPL2 ANXA2 EXO1 NUP155 CFAP99 TPMT NME2 TRIM2 FABP5 MTREX DCLK1 PDIA3 TSC22D3 NEK6 NAIF1 LZIC HYI KLF6 TRIM35 ST3GAL1 RBIS CYP1B1 GADD45G RPL30 TK1 PTER CSTF2 AQP4 TUBB6 HDGFL3 TAX1BP3 EXOSC8 SRSF3 GPR68 VPS41 FNTA SAT1 CAPRIN1 PDCD4 PLIN4 GLUL TMEM138 RANBP1 MAP1LC3B DCK METAP2 MRPL21 ITPA CCT2 TBX5 SNCB SAR1B QSOX1 KIF11 CRIM1 SUB1 HTD2 NIPA1 EIF3H ETFDH SET LRPPRC PLPP1 PEF1 DRG1 FAT3 GSTA2 RPL24 SST TXN2 MGAT5 USP14 COL14A1 VDAC3 DPF3 RACGAP1 ERP29 GINS1 HSPA8 ERGIC1 ALAD CHMP6 PLIN2 COPS7A BLTP2 ZFYVE19 ENSA PARP1 DNAJC9 RBM5 PLCXD3 TMCC3 CIAPIN1 IPO13 GTPBP4 LAMP1 THRA TPRG1L HES4 PKP4 PITRM1 ADSS1 NR2E1 RPL7L1 SIPA1L1 FAM171A1 UTP6 PGF ATP2B1 RPL17 ARL4C SELENOT CPLANE1 RHOA NRN1L ACAA2 DBI ARVCF PTGR1 AQP9 SCG3 ZBTB41 NMRK2 COX18 AFAP1 SH3GLB1 BCL2 PARN CLSTN1 DSTN GCGR MEMO1 B3GALNT2 RPL12 MVK CPNE3 RPN2 MYOM3 ENO1 VPS26C C1QTNF4 CPSF4 CNST NCAM1 OPTC TRMU PGRMC2 PLEKHA5 JPT2 PGRMC1 PFKL KIF18B RHEB AFAP1L2 NFIL3 HSP90AB1 ADD3 GPX3 PIP5K1B RPL22 UBE2G1 PLCB1 DNAJB9 EFNB1 IGHMBP2 SCG2 IMPG2 ERC1 CHTF8 RILPL2 SDCBP CTU2 PTBP2 C1D NFIA NEDD8 KIF23 KLF12 CUX1 CSRP1 ALYREF CRYBB2 TPD52L1 RAB3GAP2 YBX1 PRPSAP1 PPP1R9A CFL2 NUBP1 KCNK12 AP1AR CIB2 TIMP2 PMAIP1 CD38 AFMID MYEF2 THOC5 KMT2C HNRNPH2 RER1 AQP1 NUP107 CENPK CBY2 BRCA1 ADAM10 SLBP PDZD11 KARS1 SOCS4 PPFIBP1 RAMP1 CCT8 EEF1B2 DEK NTS IMP4 UTP18 PRLR TTK ZNF512B RPL6 BRMS1L PPIB KPNB1 GBE1 RPL5 TMEM116 E2F8 CIAO1 WASF3 PPP2R2A STN1 RPS20 GAR1 RUSC2 HEYL AMPD2 GLTP NUS1 SNRPD1 CCND3 MRE11 RIF1 STK35 VWA8 ARHGAP18 PRKDC MT3 DDR1 AMY1A BRD3 AP1S2 DYNC1LI1 PLSCR1 ELL TGFB1 SACS GNL3 HDAC1 SIGMAR1 UBE2T TUBA1B SPARCL1 PPIH MAK16 NPB VIM TUT4 PSMD6 KLF2 PDCD10 CENPS BARD1 SLC26A4 HS6ST2 MGAT4A GABRA1 LRRC8B PFDN6 EBNA1BP2 IFT88 WNK1 ATP5MC3 ICA1 SNU13 PALMD UACA PSMA4 CRTAP CFC1 LTA4H MTNR1B DNAJC2 R3HDM1 CD164L2 MACROH2A1 SLC31A1 NPC2 CKAP2 STK32C NEK1 STX7 MRPL27 MDGA1 RRAS2 TWSG1 TARS1 CENPU CKAP5 HSPE1 RPS4X MCM4 BAK1 GLRX TMCO1 SH3BGRL3 ITGB1 ELOVL2 DUSP5 FABP7 IPO5 GRAMD2A CDH4 GPR162 NUP50 SREBF2 LSM8 CETN2 NOC2L PDAP1 SRP14 PSMD12 AARS1 GPX1 NDUFB6 FAM174C LRPAP1 TP53BP1 GLO1 ATP1A1 MT-ND3 EP300 TEF GCLM TRARG1 MCM6 UQCR10 GGACT COX7C PAG1 RPS3A USP36 AP5M1
Column: develop-150-202070-TableS4.xlsx-resting_MG_vs_3hr_MG-Column1; develop-150-202070-TableS4.xlsx-resting_MG_vs_12hr_MG-Column1
Caption: Click here for additional data file

Paper: PMC10730090 (part 1 of 2)
